Paper: PMC10164163
Source: Rummagene, which extracts columns of genes from supplementary tables. Genes are given as human symbols even where the study used another organism, and not in the table's order.

Column: 41467_2023_38333_MOESM8_ESM.xlsx-Data_1_Fig_2c-Data_1_Z-weight_of_top_20_genes_for_MeCs_in_Fig_2c
Genes (20): BIRC3, CFLAR, CLEC2D, DDIT4, ICOS, ID2, IL2RA, LGALS1, NFKBIA, NINJ1, PKM, REL, SERPINB9, SH2D2A, SYNGR2, TNFRSF18, TNFRSF1B, TNFRSF4, TNFRSF9, TRAF1

Column: 41467_2023_38333_MOESM8_ESM.xlsx-Data_1_Fig_2c-Unnamed_4
Genes (20): ALOX5AP, CCL5, CD63, CD8A, CTSW, CXCL13, GNLY, GZMB, GZMH, HAVCR2, ID2, KRT86, LAG3, NKG7, PHLDA1, PRF1, RBPJ, RGS1, RGS2, SAMSN1

Column: 41467_2023_38333_MOESM8_ESM.xlsx-Data_1_Fig_2c-Unnamed_8
Genes (20): CD44, CD52, CD63, CD74, DDIT4, FXYD5, GNLY, GZMB, HOPX, ID2, ITGB1, KLRC1, KLRD1, LGALS3, LYAR, MYL12B, PMAIP1, PRF1, RPL15, SELL

Column: 41467_2023_38333_MOESM8_ESM.xlsx-Data_1_Fig_2c-Unnamed_12
Genes (20): BATF, CARD16, CD27, CD7, CTLA4, CTSC, FOXP3, GBP2, IL2RA, IL32, LTB, PMAIP1, S100A4, SAT1, SPOCK2, TIGIT, TNFRSF18, TNFRSF1B, TNFRSF4, UGP2

Column: 41467_2023_38333_MOESM8_ESM.xlsx-Data_2_SuppFig_7b-Data_2_MeC_z-weight_of_T_co-signaling_genes_in_three_related_T_cell_MeCs_as_in_Supplementary_Figure_7b
Genes (17): BTLA, CD27, CD274, CD28, CD40LG, CD80, CTLA4, HAVCR2, ICOS, LAG3, PDCD1, SLAMF6, TIGIT, TNFRSF18, TNFRSF4, TNFRSF9, TREML2

Column: 41467_2023_38333_MOESM8_ESM.xlsx-Data_3_Fig_2d-Data_3_MeC_z-weight_of_marker_genes_all_MeCs_as_in_Fig_2d
Genes (43): ACKR1, ACTA2, APOE, C1QA, CCL2, CCL21, CCL5, CD8B, COL1A1, CREM, CTLA4, CTNNB1, CXCL1, DDX21, FCGR3A, FOXP3, GAPDH, GNLY, GZMK, HBA2, HLA-DQA1, HLA-DRA, HMGB2, HSPA1A, IL1B, IL7R, JUN, LYZ, MS4A1, MT-CO2, MT2A, MZB1, NR4A1, PPBP, PRF1, RGS5, RPL41, SPP1, STAT1, TCF4, TIMP1, TPSB2, VEGFA

Column: 41467_2023_38333_MOESM8_ESM.xlsx-Data_4_Fig_3d-Data_4_Marker_gene_mean_expression_and_fraction_of_gene-expressing_cells_of_the_cell_clusters_as_in_Fig_3d
Genes (21): ACKR1, ACTA2, CCL5, COL1A1, CTLA4, DDX21, FOXP3, GNLY, GZMB, GZMK, HLA-DQA1, HMGB2, IL1B, IL7R, ISG15, LAG3, LYZ, MS4A1, PDCD1, RGS5, TPSAB1

Column: 41467_2023_38333_MOESM6_ESM.xlsx-Sheet1-Supplementary_Data_3_All_MeC-specific_TF_scores_from_MeC_score_and_Lisa_score
Caption: compared these Lisa regulatory prediction scores with the MeC z-weights across TFs (Supplementary Data **3**)  Supplementary Data 3
Genes (1007): ACTL6A, ADNP, AEBP1, AEBP2, AFF1, AFF3, AFF4, AHR, AIM2, AIP, ANP32A, APEX1, AR, ARID1A, ARID1B, ARID3A, ARID3B, ARID4A, ARID4B, ARID5A, ARID5B, ARNT, ARNT2, ASCL1, ASCL2, ASH1L, ASH2L, ATAD2, ATF1, ATF2, ATF3, ATF4, ATF5, ATF6, ATF6B, ATF7IP, ATOH1, BACH1, BACH2, BAHD1, BANP, BARX1, BARX2, BASP1, BATF, BATF3, BAZ1A, BAZ1B, BAZ2B, BBX, BCL10, BCL11A, BCL11B, BCL3, BCL6, BCOR, BHLHE40, BHLHE41, BMAL1, BMI1, BNIP3, BPTF, BRCA1, BRD1, BRD3, BRD4, BRD7, BRD9, BTG1, C1D, CALCOCO1, CAMTA1, CAMTA2, CAND1, CARHSP1, CASP8AP2, CBFB, CBX1, CBX3, CBX4, CBX5, CBX7, CBX8, CCT4, CDC5L, CDK7, CDX2, CEBPA, CEBPB, CEBPD, CEBPG, CENPA, CENPH, CENPK, CENPN, CHD1, CHD2, CHD3, CHD4, CHD5, CHD8, CIAO1, CIITA, CIRSR, CITED2, CLOCK, CNOT1, CNOT3, COPS2, COPS5, CREB1, CREB3, CREB3L2, CREB3L4, CREB5, CREBBP, CREBL2, CREG1, CREM, CRIP2, CSDE1, CSRP1, CSRP2, CTCF, CTCFL, CTNNB1, CUX1, DCP1A, DDIT3, DDX5, DEAF1, DLX1, DLX2, DMAP1, DMTF1, DNAJC1, DNMT3B, E2F1, E2F2, E2F3, E2F4, E2F5, E2F6, E2F7, E2F8, EAF2, EBF1, EBF3, EDF1, EED, EGR1, EGR2, EGR3, EHF, ELF1, ELF2, ELF3, ELF5, ELK1, ELK3, ELK4, EMX1, ENO1, ENY2, EOMES, EP300, EPAS1, ERG, ESR1, ESRRA, ETS1, ETS2, ETV1, ETV3, ETV4, ETV5, ETV6, ETV7, EZH1, EZH2, FEV, FEZF1, FHL2, FLI1, FOS, FOSB, FOSL1, FOSL2, FOXA1, FOXA2, FOXD2, FOXG1, FOXH1, FOXJ2, FOXK1, FOXK2, FOXM1, FOXN3, FOXO1, FOXO3, FOXP1, FOXP2, FOXP3, FOXS1, GABPA, GABPB1, GATA1, GATA2, GATA3, GATA4, GATA6, GATAD1, GATAD2B, GFI1B, GLI2, GLI4, GLIS1, GLIS2, GMEB1, GMEB2, GMNN, GPS2, GREB1, GRHL1, GRHL2, GRHL3, GTF2A2, GTF2F1, GTF2I, GTF3A, HBP1, HCFC1, HDAC1, HDAC2, HDAC3, HDAC4, HDAC7, HDAC8, HDAC9, HELLS, HES1, HES2, HES4, HESX1, HEY1, HEYL, HHEX, HIC1, HIF1A, HINFP, HIPK2, HIVEP2, HJURP, HLF, HLTF, HMBOX1, HMG20A, HMG20B, HMGA1, HMGB1, HMGB2, HMGB3, HMGN2, HNF1A, HNF1B, HNF4A, HNF4G, HOPX, HOXA1, HOXA13, HOXA4, HOXA6, HOXA9, HOXB13, HOXB2, HOXB6, HOXB7, HOXC11, HOXC9, HSBP1, HSF1, HTATIP2, ID1, ID2, ID3, ID4, IFI16, IKZF1, IKZF2, IKZF3, ING4, INO80, INSM2, IRF1, IRF2, IRF3, IRF4, IRF5, IRF7, IRF8, IRF9, ITGB3BP, JARID2, JAZF1, JMJD1C, JUN, JUNB, JUND, JUP, KAT2A, KAT2B, KAT5, KDM1A, KDM3A, KDM4A, KDM4B, KDM5A, KDM5B, KDM5C, KLF1, KLF10, KLF11, KLF12, KLF13, KLF15, KLF16, KLF17, KLF2, KLF3, KLF4, KLF5, KLF6, KLF7, KLF8, KLF9, KNL1, L3MBTL2, L3MBTL4, LDB1, LDB2, LEF1, LHX2, LHX4, LHX5, LITAF, LMCD1, LMO1, LMO4, LPIN2, LYL1, MAF, MAFB, MAFF, MAFG, MAFK, MAML1, MAML2, MAML3, MAX, MAZ, MBD2, MBD3, MBD4, MECOM, MECP2, MED1, MED12, MED15, MED30, MED4, MEF2A, MEF2B, MEF2D, MEIS1, MEN1, MEOX1, METTL3, MITF, MLX, MLXIP, MNDA, MNT, MORF4L1, MORF4L2, MSC, MSL3, MTA2, MTA3, MTF2, MXD1, MXD3, MXD4, MXI1, MYB, MYBL1, MYBL2, MYC, MYCN, MYF5, MYF6, MYNN, MYOD1, MYOG, MZF1, NAB1, NANOG, NASP, NCOA1, NCOA3, NCOA4, NCOR1, NCOR2, NEUROD1, NEUROG2, NFAT5, NFATC1, NFATC2, NFATC3, NFE2, NFE2L1, NFE2L2, NFIA, NFIB, NFIC, NFIL3, NFIX, NFKB1, NFKB2, NFKBIA, NFKBIE, NFYA, NFYB, NFYC, NKX2-1, NKX2-2, NKX3-1, NMI, NPAT, NPM1, NR0B2, NR1H2, NR1H3, NR2C2, NR2F1, NR2F2, NR2F6, NR3C1, NR3C2, NR4A1, NR4A2, NR4A3, NR5A2, NRF1, NRG1, NSD2, OIP5, OPTN, OSR2, OTX2, OVOL2, OVOL3, PATZ1, PAX3, PAX5, PAX6, PBX1, PBX2, PBX3, PBX4, PBXIP1, PCBD1, PCGF2, PDLIM1, PDLIM5, PDX1, PFDN5, PGR, PIAS1, PIAS4, PITX3, PKNOX1, PLRG1, PMF1, PML, POU2AF1, POU2F1, POU2F2, POU3F2, POU5F1, PPARD, PPARG, PPARGC1A, PQBP1, PRDM1, PRDM10, PRDM11, PRDM12, PRDM14, PRDM2, PRDM6, PREB, PRKCB, PROX1, PRPF6, PRRX1, PSIP1, PSMC2, PSMC3, PSMC5, PSMD9, PTTG1IP, PYHIN1, RAN, RARA, RARG, RB1, RBAK, RBBP4, RBBP5, RBBP7, RBL1, RBL2, RBM14, RBPMS, RCOR1, REL, RELA, RELB, REPIN1, REST, RFX1, RFX2, RFX5, RNF138, RNF2, RNF4, RORA, RORC, RSF1, RUNX1, RUNX3, RUVBL1, RXRA, RYBP, SAP18, SAP30, SAP30BP, SATB1, SCAND1, SCML2, SCRT1, SCRT2, SERTAD1, SETD1A, SETDB1, SIAH2, SIN3A, SIX1, SIX2, SIX4, SIX5, SKI, SKIL, SMAD1, SMAD2, SMAD3, SMAD4, SMAD5, SMARCA2, SMARCA4, SMARCA5, SMARCB1, SMARCC1, SMARCC2, SMARCD3, SMARCE1, SNAI1, SNAI2, SNAPC4, SND1, SNW1, SOX10, SOX11, SOX13, SOX17, SOX18, SOX2, SOX4, SOX7, SOX9, SP1, SP100, SP110, SP140, SP140L, SP2, SP3, SP4, SP7, SPDEF, SPEN, SPI1, SPIB, SRA1, SRCAP, SREBF1, SREBF2, SRF, SRSF2, SS18, SSRP1, STAT1, STAT2, STAT3, STAT4, STAT5A, STAT5B, STAT6, SUB1, SUPT3H, SUPT4H1, SUPT5H, TADA3, TAF1, TAF10, TAF7, TAF9, TAL1, TBL1X, TBL1XR1, TBPL1, TBX2, TBX21, TBX3, TBX5, TBXT, TCERG1, TCF12, TCF21, TCF4, TCF7, TCF7L1, TCF7L2, TEAD1, TEAD2, TEAD4, TERF1, TERF2, TFAM, TFAP2A, TFAP2C, TFAP4, TFDP1, TFDP2, TFEB, TFEC, TGFB1I1, TGIF1, TGIF2, THAP1, THAP11, THAP2, THAP5, THRAP3, TLE5, TLX1, TMF1, TOX, TOX2, TOX4, TP53, TP63, TP73, TRERF1, TRIM22, TRIM24, TRIM28, TRIM58, TRIP11, TRRAP, TSC22D1, TSC22D2, TSC22D3, TSC22D4, TSG101, TSHZ1, TTF1, TULP4, TWIST2, UBE2L3, UBE3A, UBTF, USF1, USF2, USP16, VDR, VEZF1, WIZ, WT1, WWTR1, XBP1, YAF2, YAP1, YBX1, YEATS4, YWHAB, YY1, ZBED1, ZBED2, ZBTB1, ZBTB10, ZBTB11, ZBTB12, ZBTB16, ZBTB17, ZBTB2, ZBTB20, ZBTB26, ZBTB32, ZBTB33, ZBTB38, ZBTB40, ZBTB42, ZBTB48, ZBTB49, ZBTB6, ZBTB7A, ZBTB7B, ZBTB8A, ZEB1, ZEB2, ZFAT, ZFHX3, ZFP1, ZFP14, ZFP2, ZFP28, ZFP3, ZFP37, ZFP41, ZFP42, ZFP57, ZFP64, ZFP90, ZFX, ZIK1, ZIM3, ZKSCAN1, ZKSCAN2, ZKSCAN3, ZKSCAN5, ZMIZ1, ZMYM3, ZNF10, ZNF100, ZNF101, ZNF12, ZNF121, ZNF124, ZNF132, ZNF133, ZNF134, ZNF135, ZNF136, ZNF138, ZNF140, ZNF141, ZNF143, ZNF146, ZNF154, ZNF157, ZNF16, ZNF165, ZNF169, ZNF17, ZNF175, ZNF18, ZNF180, ZNF182, ZNF189, ZNF19, ZNF197, ZNF2, ZNF202, ZNF205, ZNF211, ZNF212, ZNF217, ZNF22, ZNF222, ZNF223, ZNF224, ZNF225, ZNF235, ZNF239, ZNF24, ZNF248, ZNF250, ZNF254, ZNF257, ZNF26, ZNF263, ZNF264, ZNF266, ZNF267, ZNF273, ZNF274, ZNF28, ZNF280D, ZNF281, ZNF282, ZNF283, ZNF284, ZNF287, ZNF292, ZNF3, ZNF30, ZNF300, ZNF302, ZNF304, ZNF311, ZNF317, ZNF320, ZNF324, ZNF329, ZNF331, ZNF333, ZNF334, ZNF335, ZNF337, ZNF33A, ZNF341, ZNF343, ZNF35, ZNF350, ZNF354A, ZNF354B, ZNF354C, ZNF362, ZNF366, ZNF37A, ZNF382, ZNF383, ZNF384, ZNF391, ZNF394, ZNF398, ZNF407, ZNF41, ZNF410, ZNF417, ZNF418, ZNF419, ZNF423, ZNF425, ZNF429, ZNF430, ZNF432, ZNF433, ZNF436, ZNF44, ZNF440, ZNF441, ZNF442, ZNF445, ZNF449, ZNF454, ZNF460, ZNF467, ZNF468, ZNF479, ZNF48, ZNF480, ZNF483, ZNF484, ZNF485, ZNF486, ZNF490, ZNF501, ZNF502, ZNF506, ZNF512, ZNF513, ZNF516, ZNF519, ZNF528, ZNF529, ZNF530, ZNF534, ZNF540, ZNF543, ZNF547, ZNF549, ZNF550, ZNF552, ZNF554, ZNF555, ZNF557, ZNF558, ZNF559, ZNF561, ZNF562, ZNF563, ZNF564, ZNF565, ZNF566, ZNF567, ZNF570, ZNF571, ZNF573, ZNF574, ZNF580, ZNF582, ZNF584, ZNF585A, ZNF585B, ZNF586, ZNF587, ZNF589, ZNF593, ZNF597, ZNF600, ZNF610, ZNF611, ZNF613, ZNF614, ZNF615, ZNF616, ZNF623, ZNF627, ZNF639, ZNF641, ZNF644, ZNF649, ZNF652, ZNF655, ZNF662, ZNF664, ZNF667, ZNF669, ZNF671, ZNF674, ZNF675, ZNF680, ZNF681, ZNF682, ZNF683, ZNF684, ZNF687, ZNF692, ZNF697, ZNF701, ZNF707, ZNF708, ZNF71, ZNF711, ZNF714, ZNF716, ZNF740, ZNF749, ZNF75A, ZNF75D, ZNF76, ZNF765, ZNF766, ZNF768, ZNF770, ZNF776, ZNF777, ZNF778, ZNF780A, ZNF783, ZNF786, ZNF789, ZNF791, ZNF792, ZNF793, ZNF799, ZNF8, ZNF800, ZNF805, ZNF808, ZNF81, ZNF816, ZNF823, ZNF83, ZNF837, ZNF84, ZNF846, ZNF85, ZNF875, ZNF879, ZNF90, ZNF92, ZNF93, ZSCAN16, ZSCAN2, ZSCAN20, ZSCAN22, ZSCAN23, ZSCAN29, ZSCAN5A, ZSCAN5B, ZXDB, ZXDC, ZYX, ZZZ3
